Paper: PMC12844698
Gene lists read by software from the paper's tables and supplementary files (Rummagene). Names were converted to human gene symbols, whatever the organism studied; row order is not kept.

Column: pharmaceutics-18-00087.nxml-Table_1-Primer
Genes (6): SREBF2 ABCA1 TBP CYP7A1 HMBS PRKAA2
